Source: Rummagene, which extracts columns of genes from supplementary tables. Genes are given as human symbols even where the study used another organism, and not in the table's order.

Genes (19): FAU RPS10 RPS13 RPS15 RPS17 RPS18 RPS19 RPS2 RPS23 RPS24 RPS25 RPS26 RPS27 RPS28 RPS29 RPS5 RPS6 RPS7 RPS9
Column: fpls-08-01553.nxml--Ribosomal_Protein_Small_Subunit_RPS_genes_in_Rice
Caption: has been demonstrated in the form of Venn diagrams (Supplementary Figures 4, 5). Table **3**  Regulation of 35 RPS genes in shoots and roots under 4 abiotic stressesRPS3aRPS4RPS4aRPS5RPS5aRPS6RPS6aRPS7RPS7aRPS9RPS9-2RPS10RPS10aRPS13RPS13aRPS15RPS15aRPS17RPS18RPS18aRPS18bRPS19RPS21RPS23RPS23aRPS24RPS25RPS25aRPS26RPS27RPS27aRPS28RPS29RPS30

Genes (20): FAU RPS10 RPS13 RPS15 RPS17 RPS18 RPS19 RPS21 RPS23 RPS24 RPS25 RPS26 RPS27 RPS28 RPS29 RPS4X RPS5 RPS6 RPS7 RPS9
Column: fpls-08-01553.nxml--Protein

Paper: PMC5605565
